Gene lists read by software from the paper's tables and supplementary files (Rummagene). Names were converted to human gene symbols, whatever the organism studied; row order is not kept.

Genes (10): CCL2, CD8A, CTLA4, GAPDH, GNLY, IFI44, IFI6, IL10, OAS1, PRF1
Column: Data_Sheet_1.docx-0-Gene
Caption: CCL2, FCGR1B, OAS1, IFI44, and CTLA4 have been amplified using the conditions described elsewhere (**Supplementary Material-1**)  Click here for additional data file

Paper: PMC10083373
